Gene lists read by software from the paper's tables and supplementary files (Rummagene). Names were converted to human gene symbols, whatever the organism studied; row order is not kept.

Genes (9): BCL2 TP53 NFE2L2 AKT1 IL1B CAT IL6 TNF HMOX1
Column: v1.xml-Table_2-Gene

Genes (12): HMOX1 ANGPT1 IL6 AGPAT1 CAT APOA4 TNF AKT1 TP53 NFE2L2 BCL2 IL1B
Column: v1.xml-Table_4-Gene

Genes (9): AKT1 APOA4 IL6 NFE2L2 TNF ANGPT1 IL1B HMOX1 CAT
Column: v1.xml-Table_5-Gene

Genes (9): TP53 APOA4 HMOX1 CAT IL6 TNF AKT1 IL1B ANGPT1
Column: v1.xml-Table_6-Gene

Paper: PMC13607804
